Source: Rummagene, which extracts columns of genes from supplementary tables. Genes are given as human symbols even where the study used another organism, and not in the table's order.

Genes (364): ABHD13, ABHD17C, ABRA, ABRAXAS1, ACADM, ACSBG1, ACSS2, ACTL6B, ADAMTS3, ADM2, AGPS, AGTR1, AHNAK2, AMD1, ANGPTL1, ANKHD1-EIF4EBP3, ANKRD33B, ANKS1B, ANP32E, AP1M2, APLNR, APOL2, APPBP2, ARAP2, ARHGEF16, ASPA, ATF3, AVIL, BBIP1, BCL2L2-PABPN1, BHMT, BMERB1, BMP2, BRD10, BRIX1, BRMS1L, BSND, C12orf42, CA12, CADPS2, CAMK2B, CAP2, CARS1, CBR1, CCL18, CCR7, CD163L1, CDK17, CDK19, CDKN2A, CDKN2AIP, CDV3, CELF3, CFAP46, CFAP69, CHD1, CHID1, CLDN6, CLOCK, CMPK2, CNKSR3, CNTD1, CNTF, COBLL1, COL5A3, CPD, CRIPTO, CSNK1A1L, CTH, CTNNA3, DAB2IP, DCUN1D3, DDX25, DEK, DENND4A, DIRAS3, DISP1, DLAT, DNAI4, DNAJB4, DORIP1, DPEP3, DTNA, DUSP6, DYRK3, EFNA2, EFNA3, EIF4E, ELFN1, EPS15L1, ERVFRD-1, ETS2, ETV7, EVA1A, EXOC5, F12, FAM237B, FAM241A, FANCA, FBXL3, FBXO15, FBXO30, FBXO4, FBXO45, FERMT2, FHIP2A, FLRT3, FLYWCH2, FOSB, FREM3, GABBR2, GABRD, GALNT6, GAREM1, GARIN6, GARNL3, GBGT1, GDA, GFPT1, GINS1, GINS2, GLI1, GLIPR1L2, GNPNAT1, GPAT3, GPR22, GPR55, GPX2, GREB1, GREB1L, GREM2, GRID1, H3C1, H3C10, H3C3, H3C4, HAL, HBEGF, HCN4, HHIPL2, HIC2, HNF4A, HOOK1, HSD17B13, HSPA4L, HSPH1, IGSF21, IGSF23, IL1R1, IL23R, INHBB, INHBE, INTS6, IQCJ-SCHIP1, IQSEC3, IRX3, ISCA1, ISG15, KCNH4, KDM7A, KDR, KIF20A, KLF11, KLF5, KLHL15, KLHL32, KLHL34, LDLRAP1, LGR4, LGSN, LRRC20, LRRC8E, LRSAM1, LYNX1, LYNX1-SLURP2, MAMLD1, MAP2K1, MAP3K5, MATCAP2, MCM2, MCM5, MEGF11, MFAP3L, MID1IP1, MLANA, MLLT3, MOB4, MOGAT3, MSL2, MTDH, MTERF2, MYO1A, N4BP2L1, NAPEPLD, NCALD, NECAB2, NFYB, NLRC5, NOCT, NOL3, NPHP4, NUDT4, NUFIP2, NWD2, OAS3, OBI1, ODAD2, OLFML2B, OSGIN1, OXR1, PAPOLG, PAQR4, PAX5, PCDH17, PCGF6, PDGFB, PFDN4, PHKA1, PHOSPHO2, PHYHIP, PIGZ, PIK3CA, PITPNM2, PKMYT1, PLEKHF2, PLEKHG6, PLEKHG7, PNPLA3, POF1B, POGLUT1, PORCN, POSTN, PPIAL4H, PPIF, PPIL4, PPM1K, PPP1R3G, PPP2R5A, PRKCE, PRLR, PRR16, PRRT4, PTP4A1, RAB26, RAB40C, RAC3, RAD17, RAPGEFL1, RASA4B, RASSF4, RBAK, RBM20, RBMS1, RDH10, REL, REST, RETREG1, RFX5, RGS4, RHCG, RLBP1, RNF125, RNF2, RNF212, RPL17-C18orf32, RPL39L, RPS6KA1, RRH, RTN4RL2, RUNDC3B, RYBP, S1PR3, SCG3, SCMH1, SCN11A, SCN3A, SCN4A, SCUBE1, SEC14L4, SEC24A, SH3BP2, SIGLEC1, SIPA1L2, SLAIN1, SLAMF8, SLC12A7, SLC13A3, SLC16A1, SLC19A2, SLC1A1, SLC1A2, SLC22A25, SLC22A7, SLC23A2, SLC28A1, SLC29A1, SLC35A3, SLC39A8, SLC40A1, SLC41A2, SMPX, SNURF, SOCS6, SPACA7, SPATA17, SPATA21, SPATA31E1, SPATA9, SPDYE2B, SPINK1, SSBP2, ST8SIA6, SUCO, SUV39H2, SYK, SYT12, TBC1D2, TBC1D2B, TBC1D8B, TLCD4, TM6SF2, TMC5, TMEM235, TMEM245, TMEM92, TNS2, TOB1, TP53I3, TREM1, TREX1, TRIB1, TRIM47, TRPM2, TSBP1, TSPAN4, TUBA1C, TUBB, TUBB1, TUBB2B, TVP23B, UBASH3B, UEVLD, UNC119, USF3, USP1, VPS54, VSIG10L, VWA3B, WIPF3, YAF2, YOD1, ZBTB21, ZBTB7C, ZCCHC9, ZNF12, ZNF286A, ZNF287, ZNF324, ZNF331, ZNF354B, ZNF446, ZNF540, ZNF57, ZNF879
Column: mmc2.xlsx-Categories-Gene_Symbol_HN_only_558
Caption: Multimedia component 2

Genes (255): A4GNT, ABCB11, ABO, ABTB2, ACKR1, ACOT12, ADGB, ADGRA3, ALDOC, ALK, AMZ1, ANGPT2, ANGPT4, ANKRD22, ARHGEF26, ARHGEF39, AS3MT, ASB13, ATP10B, AVP, AVPI1, B3GALT5, BACH2, BCO1, BEAN1, BTNL9, C10orf90, C11orf96, C1orf116, C7orf57, CABYR, CALHM1, CAPN8, CAPN9, CASR, CCDC177, CCL16, CCL25, CCN1, CCR2, CCR9, CDH20, CEMIP2, CFAP91, CHRNA7, CLMN, CNPY3, COL11A1, COL25A1, CPO, CRTAC1, CTNNA2, CX3CL1, CYFIP2, CYP3A43, DHX58, DLG2, DNAJC25-GNG10, DNMT3B, DPPA4, DSP, EGR3, ELAVL4, ELF5, EMILIN3, EPSTI1, ERICH4, ESPL1, ESPN, ETNK2, ETNPPL, FABP4, FAM124A, FAM3B, FAM47C, FAM47E, FGF2, FLT3, FLVCR2, FOXD3, FOXJ1, FOXO3, FRMPD1, FSD1L, FXYD2, GABRE, GADD45G, GAL3ST4, GBP1, GCH1, GCKR, GCLM, GGT6, GNMT, GOLGA7B, GPNMB, GPR88, GPT2, H2AL3, HAP1, HECW1, HERC5, HES6, HLX, HORMAD2, HRH1, HS3ST3A1, HYAL2, HYCC2, IFFO2, IL12A, INSRR, IRAK3, IRF1, KAZALD1, KCNK16, KCNK17, KIFC3, KLF9, LAMA1, LIPJ, LONRF1, LPIN3, LRRC4C, LRRC71, LRRC74A, LRRFIP1, LYPD2, MAFB, MAPK15, MEIOB, MERTK, MISP3, MLIP, MT1X, MUC1, MUC15, MUC5B, MYOZ3, NALCN, NAMPT, NAV3, NECTIN1, NEUROD6, NEXN, NHERF1, NLRP2B, NPIPA5, NR4A1, NR4A2, NRG4, NRN1L, NRTN, NSG1, NUDT10, OR1L4, OR2A42, OR2B11, OR2F1, OR52P1, OSBPL1A, OSBPL6, OTOF, OVOL2, PANO1, PARP10, PDP2, PKP2, PLA2G4B, PLA2G5, PLCH1, PLEK2, PLEKHA6, PLPP4, PLXNB3, PPM1N, PRAMEF10, PRAMEF33, PRODH, PRSS22, PRSS51, PSAT1, PSD3, RAB25, RAB7B, RASD1, RIMBP2, RNASE7, RND2, RNF186, RPGR, SACK1A, SACK1G, SCN9A, SDS, SERPINE1, SERTAD4, SERTM2, SH2D4A, SH3RF3, SHC3, SIRT1, SIX1, SIX4, SLC13A5, SLC14A2, SLC16A13, SLC19A1, SLC25A15, SLC28A3, SLC2A12, SLC51B, SLC6A19, SLC7A10, SLC9A2, SLCO4A1, SLCO4C1, SLITRK3, SMIM2, SPATA1, SPATC1, SPMIP2, SPOCD1, SPP1, SSX2IP, SYN2, TAS2R41, TCAF2, TCN1, TDO2, TEDC2, TEKT5, TENM2, TENT5B, TLR9, TM4SF19, TMEM131L, TMEM171, TMEM200B, TMOD1, TNFSF4, TNNI1, TOX2, TP63, TRABD2B, TREM2, UPP2, WEE1, WNT11, WNT5B, ZBTB16, ZNF367, ZSCAN23, ZXDB, ZYG11A
Column: mmc2.xlsx-Categories-GeneSymbol_NAFL_only_392
Caption: Multimedia component 2

Genes (112): ADRB2, ALOX15, AMOTL1, ANO7, ANXA8, ANXA8L1, ARHGAP8, ARHGEF19, ARRDC4, ATP10A, BRCA1, C20orf203, C9orf43, CACNA1H, CBLN3, CCHCR1, CDH24, CDH3, CDK3, CFAP47, CFAP70, CHAF1B, CHD1L, CIB2, CLEC14A, CTF1, CYP4X1, DCBLD2, DMRTA1, DSG1, ELF3, EPCIP, EVA1C, FEN1, FFAR2, FOXN4, FUT6, GAS2, GDF15, GGTLC2, GJB4, GPRC5B, GRM1, H1-6, H2BC1, HES5, HEY2, IFNLR1, IL17RE, IRS1, KCNN2, KCNQ5, KIF26B, KLF1, KLHL29, KRTAP10-4, LRFN2, LRP1B, MPP3, MTMR4, NAGS, NAV2, NGEF, NPM3, NR1I3, NT5E, NTRK1, OPTN, OR13F1, OR51I2, P2RX7, PABPN1L, PCDHB11, PKD1L1, PKHD1L1, PLA1A, PNPLA2, POLB, POU5F1, PPEF1, PPM1J, PRR15, PTP4A3, QRICH2, RASD2, RFPL4AL1, RFTN1, RHD, RND1, RPS4Y1, RRS1, S100P, SCN8A, SLC25A34, SLC4A10, SLC6A9, SLIT1, SPATA31H1, SSTR5, TBC1D3, TDRD12, TEC, TEX29, TJP3, TMEM17, TRPC1, TTLL1, TYRO3, UNC79, USP6, ZBTB7B, ZFPM1
Column: mmc2.xlsx-Categories-GeneSymbol_NASH_only_177
Caption: Multimedia component 2

Genes (107): ABLIM3, AHR, AMACR, APBB1IP, APOL3, AQP7, ARHGAP20, ASXL3, ATP10D, B3GAT1, BAIAP2L1, BMAL1, BNIPL, C1QTNF3, C1orf226, CAMKK1, CCDC158, CCDC24, CDC25B, CIART, CLDN2, CORO2A, CRY1, CRYZL2P-SEC16B, CTPS1, CTXND1, CYP26A1, CYP4F22, DBP, DNMT3L, EEPD1, ENC1, EXPH5, FANCC, FASN, FTCD, G6PC1, HLF, IL15, ITGB7, KCNK1, KLF13, KRTAP5-6, LAD1, LGR5, LINC02798, LIPG, LNX1, LONRF3, MAGIX, MID1, MPPED1, MTHFD1L, NDRG1, NFIL3, NIPAL4, NOS1AP, NPAS2, NR1D1, NR1D2, NR6A1, PANK1, PCK1, PER1, PER2, PER3, PGBD5, PHYHIPL, PLEKHA7, PPARD, PTTG2, PUS3, RALGPS1, RANBP3L, RHOBTB3, RIC8B, RMI2, RNF152, S1PR1, SAMD5, SGK2, SLC25A22, SLC30A10, SLC45A2, SLFNL1, SMOX, SNTB1, SOBP, SORCS2, SPATA46, STBD1, SYT7, TCAF1, TCEA2, TEF, TMEM150C, TMPO, TPX2, TTPAL, TTYH3, TUBB2A, UBE2L5, UBE2QL1, USP2, WNT9A, YPEL2, ZNF740
Column: mmc2.xlsx-Categories-Gene_Symbol_Common_132
Caption: Multimedia component 2

Genes (962): A4GNT, ABCA8, ABCB11, ABHD13, ABHD17C, ABLIM3, ABO, ABRA, ABRAXAS1, ABTB2, ACADM, ACKR1, ACKR5, ACOT12, ACSBG1, ACSS2, ACTL6B, ADAM19, ADAMTS17, ADAMTS3, ADAMTS4, ADGB, ADGRA3, ADM2, ADRB2, ADSS1, AGPS, AGTR1, AHNAK2, AHR, AKR1C8, ALDOC, ALK, ALOX15, AMACR, AMD1, AMDHD1, AMOTL1, AMZ1, ANGPT2, ANGPT4, ANGPTL1, ANKHD1-EIF4EBP3, ANKRA2, ANKRD22, ANKRD33B, ANKS1B, ANO7, ANP32E, ANXA8, ANXA8L1, AP1M2, APBA1, APBB1IP, APLNR, APOL2, APOL3, APPBP2, AQP7, ARAP2, ARHGAP20, ARHGAP8, ARHGEF16, ARHGEF19, ARHGEF26, ARHGEF39, ARID5A, ARK2C, ARL4D, ARRDC4, ARSJ, AS3MT, ASB13, ASPA, ASXL3, ATF3, ATP10A, ATP10B, ATP10D, ATP13A4, AVIL, AVP, AVPI1, AVPR1A, B3GALT5, B3GAT1, BACH2, BAIAP2L1, BBIP1, BCL2L2-PABPN1, BCO1, BEAN1, BHLHE41, BHMT, BMAL1, BMERB1, BMP2, BNIPL, BRCA1, BRD10, BRIX1, BRMS1L, BSND, BTC, BTNL9, C10orf90, C11orf96, C12orf42, C1QTNF3, C1orf116, C1orf226, C20orf203, C2orf72, C7orf57, C9orf43, CA12, CABYR, CACNA1H, CADPS2, CALHM1, CAMK2B, CAMKK1, CAP2, CAPN8, CAPN9, CARS1, CASR, CBLN3, CBR1, CCDC158, CCDC177, CCDC24, CCDC38, CCDC85B, CCDC9B, CCHCR1, CCL16, CCL18, CCL25, CCN1, CCN2, CCR2, CCR7, CCR9, CD163L1, CDC25B, CDH20, CDH24, CDH3, CDK17, CDK19, CDK3, CDKN2A, CDKN2AIP, CDON, CDV3, CELF3, CEMIP2, CFAP46, CFAP47, CFAP69, CFAP70, CFAP91, CHAF1B, CHD1, CHD1L, CHID1, CHRNA7, CIART, CIB2, CKMT2, CLCNKA, CLDN2, CLDN6, CLEC14A, CLMN, CLOCK, CLPTM1L, CMPK2, CNKSR3, CNPY3, CNTD1, CNTF, COBLL1, COL11A1, COL25A1, COL5A3, COL6A2, CORIN, CORO2A, CPD, CPO, CRIPTO, CRTAC1, CRY1, CRY2, CRYZL2P-SEC16B, CSAD, CSNK1A1L, CTCFL, CTF1, CTH, CTNNA2, CTNNA3, CTPS1, CTXND1, CX3CL1, CYFIP2, CYP26A1, CYP26B1, CYP2C8, CYP3A43, CYP4F22, CYP4X1, CYP4Z1, DAB2IP, DBP, DCBLD2, DCUN1D3, DDX25, DEK, DENND4A, DGKG, DHX58, DIRAS3, DISP1, DLAT, DLC1, DLG2, DMRTA1, DNAI4, DNAJB4, DNAJC25-GNG10, DNMT3B, DNMT3L, DORIP1, DPEP3, DPPA4, DRD1, DSG1, DSP, DTNA, DUSP10, DUSP6, DYRK3, EEPD1, EFNA2, EFNA3, EGR3, EIF4E, ELAVL4, ELF3, ELF5, ELFN1, EMILIN3, ENC1, EPCIP, EPO, EPS15L1, EPSTI1, ERICH4, ERVFRD-1, ESPL1, ESPN, ETNK2, ETNPPL, ETS2, ETV7, EVA1A, EVA1C, EXOC5, EXPH5, F12, FABP4, FADS1, FADS2, FAM124A, FAM237B, FAM241A, FAM3B, FAM47C, FAM47E, FAM76A, FANCA, FANCC, FASN, FBXL3, FBXO15, FBXO30, FBXO4, FBXO45, FEN1, FERMT2, FFAR2, FGF2, FHIP2A, FIBIN, FKBP5, FLRT3, FLT3, FLVCR2, FLYWCH2, FNIP2, FOSB, FOXA1, FOXA3, FOXD3, FOXJ1, FOXN4, FOXO3, FREM3, FRMPD1, FSD1L, FTCD, FUT6, FXYD2, G6PC1, GABBR2, GABRD, GABRE, GADD45G, GAL3ST4, GALNT6, GAREM1, GARIN6, GARNL3, GAS2, GASK1A, GBGT1, GBP1, GCH1, GCKR, GCLM, GDA, GDF15, GDPD1, GFPT1, GGT6, GGTLC2, GINS1, GINS2, GJB4, GLI1, GLIPR1L2, GNMT, GNPNAT1, GOLGA7B, GPAT3, GPNMB, GPR22, GPR55, GPR75, GPR88, GPRC5B, GPT2, GPX2, GREB1, GREB1L, GREM2, GRHL1, GRID1, GRM1, H1-6, H2AL3, H2BC1, H3C1, H3C10, H3C3, H3C4, HAL, HAP1, HBEGF, HCN4, HECW1, HERC5, HES5, HES6, HEY2, HHIPL2, HIC2, HJURP, HLF, HLX, HNF1B, HNF4A, HOOK1, HORMAD2, HRH1, HS3ST3A1, HS6ST1, HSD17B13, HSP90AA1, HSPA4L, HSPH1, HYAL2, HYCC2, IFFO2, IFNLR1, IGSF21, IGSF23, IHH, IL12A, IL15, IL17RE, IL1R1, IL23R, ILDR2, INHBB, INHBE, INSRR, INTS6, IQCJ-SCHIP1, IQSEC3, IRAK2, IRAK3, IRF1, IRS1, IRX3, ISCA1, ISG15, ITGB7, JAKMIP2, KAZALD1, KCNH4, KCNK1, KCNK16, KCNK17, KCNN2, KCNQ5, KDM7A, KDR, KIF20A, KIF26B, KIFC3, KLB, KLF1, KLF11, KLF13, KLF5, KLF9, KLHL15, KLHL29, KLHL32, KLHL34, KRTAP10-4, KRTAP5-6, LAD1, LAMA1, LARGE2, LDLRAP1, LGR4, LGR5, LGSN, LINC02798, LIPG, LIPJ, LNX1, LONRF1, LONRF3, LPIN2, LPIN3, LRAT, LRFN2, LRP1B, LRP2, LRRC20, LRRC4C, LRRC71, LRRC74A, LRRC8E, LRRFIP1, LRSAM1, LSS, LYNX1, LYNX1-SLURP2, LYPD2, MAB21L3, MAFB, MAGIX, MAMLD1, MAP2K1, MAP3K5, MAP3K6, MAPK15, MATCAP2, MCM2, MCM5, MEGF11, MEIOB, MERTK, MFAP3L, MID1, MID1IP1, MISP3, MLANA, MLIP, MLLT3, MOB4, MOGAT3, MPP3, MPPED1, MSL2, MT1X, MTDH, MTERF2, MTHFD1L, MTMR4, MUC1, MUC15, MUC5B, MX1, MYO1A, MYOZ3, MYRIP, MYT1L, N4BP2L1, NAGS, NALCN, NAMPT, NAPEPLD, NAV2, NAV3, NCALD, NDRG1, NECAB2, NECTIN1, NEUROD6, NEXN, NFIL3, NFYB, NGEF, NHERF1, NIPAL4, NLRC5, NLRP2B, NOCT, NOL3, NOS1AP, NPAS2, NPHP4, NPIPA5, NPM3, NR1D1, NR1D2, NR1I3, NR4A1, NR4A2, NR6A1, NRG4, NRN1L, NRTN, NSG1, NT5E, NTRK1, NTSR1, NUDT10, NUDT4, NUFIP2, NWD2, OAS3, OASL, OBI1, ODAD2, OLFML2B, ONECUT1, OPTN, OR13F1, OR1L4, OR2A42, OR2B11, OR2F1, OR51I2, OR52P1, OSBPL1A, OSBPL6, OSGIN1, OTOF, OVOL2, OXR1, P2RX7, PABPN1L, PACSIN2, PANK1, PANO1, PAPOLG, PAQR4, PARP10, PAX5, PCDH17, PCDH19, PCDHB11, PCGF6, PCK1, PCP4L1, PDGFB, PDP2, PER1, PER2, PER3, PFDN4, PGBD5, PHKA1, PHOSPHO2, PHYHIP, PHYHIPL, PID1, PIGZ, PIK3CA, PIM1, PITPNM2, PKD1L1, PKHD1L1, PKMYT1, PKP2, PLA1A, PLA2G4B, PLA2G5, PLCH1, PLEK2, PLEKHA6, PLEKHA7, PLEKHF2, PLEKHG6, PLEKHG7, PLPP4, PLXNB3, PNMT, PNPLA2, PNPLA3, POF1B, POGLUT1, POLB, POP7, PORCN, POSTN, POU5F1, PPARD, PPEF1, PPIAL4H, PPIF, PPIL4, PPM1J, PPM1K, PPM1N, PPP1R3C, PPP1R3G, PPP2R5A, PRAMEF10, PRAMEF33, PRELID2, PRKCE, PRLR, PRODH, PRR15, PRR16, PRRT4, PRSS22, PRSS51, PRSS8, PRUNE1, PSAT1, PSD3, PTP4A1, PTP4A3, PTTG2, PUS3, QRICH2, RAB25, RAB26, RAB40C, RAB7B, RAC3, RAD17, RALGPS1, RANBP3L, RAPGEFL1, RASA4B, RASD1, RASD2, RASSF4, RBAK, RBM20, RBMS1, RBPMS, RDH10, REL, REN, REST, RETREG1, RFPL4AL1, RFTN1, RFX5, RGS16, RGS4, RHBG, RHCG, RHD, RHOBTB1, RHOBTB3, RIC8B, RIMBP2, RLBP1, RMI2, RNASE7, RND1, RND2, RNF125, RNF152, RNF186, RNF2, RNF212, RORC, RPGR, RPL17-C18orf32, RPL39L, RPS4Y1, RPS6KA1, RREB1, RRH, RRS1, RTL9, RTN4RL2, RUNDC3B, RYBP, RYR2, S100P, S1PR1, S1PR3, SACK1A, SACK1G, SAMD5, SCD, SCG3, SCHIP1, SCMH1, SCN11A, SCN2A, SCN3A, SCN4A, SCN8A, SCN9A, SCUBE1, SDS, SEC14L4, SEC24A, SEMA3E, SERPINE1, SERTAD4, SERTM2, SGK2, SH2D4A, SH3BP2, SH3BP4, SH3RF2, SH3RF3, SHC3, SIGLEC1, SIMC1, SIPA1L2, SIRT1, SIX1, SIX4, SLAIN1, SLAMF8, SLC12A7, SLC13A3, SLC13A5, SLC14A2, SLC16A1, SLC16A13, SLC19A1, SLC19A2, SLC1A1, SLC1A2, SLC20A1, SLC22A25, SLC22A7, SLC23A2, SLC25A15, SLC25A22, SLC25A34, SLC26A5, SLC28A1, SLC28A3, SLC29A1, SLC2A12, SLC2A4, SLC30A10, SLC35A3, SLC37A1, SLC39A8, SLC40A1, SLC41A2, SLC45A2, SLC4A10, SLC51B, SLC6A19, SLC6A9, SLC7A10, SLC9A2, SLCO4A1, SLCO4C1, SLFNL1, SLIT1, SLITRK3, SMIM2, SMOX, SMPX, SNTB1, SNURF, SOBP, SOCS6, SORCS2, SPACA7, SPATA1, SPATA17, SPATA21, SPATA31E1, SPATA31H1, SPATA46, SPATA9, SPATC1, SPDYE2B, SPINK1, SPMIP2, SPOCD1, SPP1, SRCIN1, SRSF12, SSBP2, SSTR5, SSX2IP, ST8SIA6, STBD1, STX18, SUCNR1, SUCO, SUV39H2, SYK, SYN2, SYT12, SYT7, TAMALIN, TAS2R41, TBC1D2, TBC1D2B, TBC1D3, TBC1D8B, TBX3, TBXA2R, TCAF1, TCAF2, TCEA2, TCN1, TDO2, TDRD12, TEC, TEDC2, TEF, TEKT5, TENM2, TENT5B, TEX13A, TEX29, TJP3, TLCD4, TLR9, TM4SF19, TM6SF2, TMC5, TMEM131L, TMEM150C, TMEM17, TMEM171, TMEM200B, TMEM235, TMEM245, TMEM263, TMEM72, TMEM92, TMOD1, TMPO, TMPRSS3, TNFSF4, TNNI1, TNS2, TOB1, TOX2, TOX3, TP53I3, TP63, TPX2, TRABD2B, TREM1, TREM2, TREX1, TRIB1, TRIM47, TRPC1, TRPM2, TRPV6, TSBP1, TSPAN4, TTLL1, TTPAL, TTYH3, TUBA1C, TUBA4B, TUBA8, TUBB, TUBB1, TUBB2A, TUBB2B, TVP23B, TYRO3, UBASH3B, UBE2L5, UBE2QL1, UEVLD, UNC119, UNC79, UPB1, UPP2, USF3, USP1, USP18, USP2, USP6, VPS54, VSIG10L, VWA3B, WEE1, WIPF3, WNT11, WNT2, WNT5B, WNT9A, YAF2, YOD1, YPEL2, ZBTB16, ZBTB21, ZBTB39, ZBTB7B, ZBTB7C, ZCCHC9, ZFPM1, ZNF12, ZNF286A, ZNF287, ZNF324, ZNF331, ZNF354B, ZNF367, ZNF446, ZNF540, ZNF57, ZNF740, ZNF879, ZSCAN23, ZXDB, ZYG11A
Column: mmc2.xlsx-All_TDGs-GeneSymbol
Caption: Multimedia component 2

Paper: PMC10730870
